Source: Rummagene, which extracts columns of genes from supplementary tables. Genes are given as human symbols even where the study used another organism, and not in the table's order.

Genes (318): ABCD3 ACP1 ACSL3 AGPAT5 AGRN AK2 AKR1B1 AKT1S1 ALPP AMD1 AMFR AMOTL1 ANP32E AP2B1 APP APRT ARIH1 ARL1 ARL6IP1 ARL6IP5 ARPP19 ATP13A1 ATP5F1E ATP5MG ATP6V0E1 ATXN2L AZIN1 B4GALT1 BAG2 BCAP31 BIRC2 BNIP2 BPNT2 C1R CALM2 CALU CAPZA1 CBX5 CCDC86 CCZ1B CD47 CDC42BPA CDC5L CDK2 CDK2AP1 CERCAM CHML CKAP2 CLIC4 CNBP CNIH1 CNOT1 COBL COPA COPS2 CRTAP CTR9 CTSA CYC1 DARS1 DCTN1 DCTN3 DDX6 DEK DHCR24 DHFR DHX36 DHX9 DIAPH1 DKC1 DNAJC7 DPY19L4 DST DSTN DUT ECEL1 EFEMP1 EFNA1 EGFLAM EGR1 EIF2AK1 EIF3A EIF3C EIF4EBP2 ERBIN ERH EXT1 FAM120A FAM168B FBXO5 FEZ2 FGL1 FHL1 FKBP1A FKBP4 FLOT2 FUBP1 FURIN FXR1 GAA GATD3 GCHFR GET3 GLB1 GLG1 GLRX3 GLUD1 GMPS GNL3 GNS GORASP2 GSTP1 GTF3C2 H2AZ2 HACD3 HEXA HMGN4 HNRNPA0 HNRNPH2 HSD17B4 HSPD1 IARS2 IBTK ICMT IDH3G IDI1 IER3IP1 INPPL1 INTS1 INTS10 IPO7 IQGAP1 ITFG1 KCNK15 KCTD3 KDELR2 KDM3B KTN1 LAMC1 LAPTM4A LARS1 LBR LPCAT1 LRP10 LSM14A M6PR MAP7 MAPK1IP1L MAPKAP1 MAT2B MCL1 MCM5 ME1 MED1 MFN1 MRPL42 MRPL47 MRPL52 MRPS35 MSN MYOF MZT2A NASP NBR1 NCOA4 NDUFAF4 NDUFAF8 NEK2 NEK6 NFE2L1 NFE2L2 NIBAN2 NIP7 NIPSNAP1 NOMO1 NPLOC4 NUCB1 NUCKS1 NUMA1 NUP210 OCIAD1 OCRL OSMR PABPC4 PC PCYOX1 PDE3A PDIA3 PDLIM5 PFDN6 PFKP PGRMC1 PGRMC2 PHF13 PIEZO1 PIGT PJA2 PKN2 PLCD3 PLD3 PLEC PLPP2 PMPCB PNN POGK POLR3K PPP2CA PPP3R1 PPP4R3B PRDX4 PRKAR1A PRPS1 PRR13 PRRC2C PSAP PSMA1 PSMA2 PSMB2 PSME3 PTGES3 PTPN11 PTPRF PTRHD1 QRICH1 RAB1A RAD21 RARS1 RASSF8 RBM12 RBPJ RFK RHBDD2 RNF167 RPL15 RPL19 RPL32 RPL37A RPS15A RPS26 RRM2B RSL24D1 RTCA RTN3 SCP2 SEC23A SERPINE2 SF1 SFPQ SGSM2 SH2B1 SIL1 SKIC3 SLC16A1 SLC25A1 SLC2A1 SLC2A3 SLC30A5 SLC38A1 SLC6A8 SLC7A2 SNRPD3 SNX3 SRD5A1 SRP68 SRPK1 SRRM2 SRSF1 SSR1 ST13 STAG2 STAT1 STAT5B STS SUMO2 TAF9B TAPBP TEAD1 TFAP2A TFDP1 TIMP2 TM9SF4 TMED7 TMEM263 TMEM50A TNPO1 TOMM70 TPCN1 TPRA1 TRAPPC9 TRIP12 TRIP13 TRIP6 TSR2 TWF1 U2SURP UBAP2L UBL7 UHRF1 UQCRFS1 URM1 USO1 USP11 USP14 VARS1 VPS25 VPS29 WAC WDR74 WSB1 WSB2 XPOT YBX1 YTHDF3 YWHAQ YWHAZ ZFP91 ZNF24 ZNF664
Column: ijbsv22p3749s2.xlsx-293T-Ψ_on_293T_mRNA

Paper: PMC13086011
